Paper: PMC11430468
Gene lists read by software from the paper's tables and supplementary files (Rummagene). Names were converted to human gene symbols, whatever the organism studied; row order is not kept.

Column: sciadv.adp2442_sm.pdf-15-SOX12
Genes (37): RYR3, CCDC149, IL17RB, CAMK2A, IGFBP5, SIX4, CRHBP, GLT8D2, ALDH1A3, PTPRK, RHOJ, TPH1, MYL10, CMA1, DGKI, ECHDC2, THBS1, PGR, SAMD5, RHOBTB3, SPSB4, PCSK9, TACC2, ZFP57, SLC9B2, NPTX1, DMKN, SNCAIP, TGM2, ST8SIA5, STC2, NREP, SLC27A2, C7, GFI1, CLEC2D, TJP1

Column: sciadv.adp2442_sm.pdf-16-DENND2A
Genes (18): SHROOM2, TPSG1, PRKAA2, SPRY1, TRPC6, CEP126, RPRM, ASB2, ST6GALNAC5, TIMP3, SYTL2, TGFBR3, NLRP3, LIF, OR5M3, GUCY1A1, MPL, TIE1
